Paper: PMC10605417
Gene lists read by software from the paper's tables and supplementary files (Rummagene). Names were converted to human gene symbols, whatever the organism studied; row order is not kept.

Column: 13148_2023_Article_1582.nxml--Human_gene
Caption: either in humans or in the KS1 mouse model presented here. Butcher et al. [1**2**]  Overlapping differential methylation in mouse and human KS1 signaturesADODLG4HLXHNRNPA1IL17REKIRREL3KSR1RAB11FIP3RAI1RPS8RRP12SEMA6BSH3RF3SLITRK5SLMAPTNFAIP2VAC14ZBTB46ZMIZ1
Genes (19): RAB11FIP3 RPS8 ZMIZ1 SEMA6B SH3RF3 RRP12 KSR1 ZBTB46 SLMAP TNFAIP2 HNRNPA1 IL17RE RAI1 SLITRK5 HLX VAC14 DLG4 ADO KIRREL3
